Paper: PMC3083473
Gene lists read by software from the paper's tables and supplementary files (Rummagene). Names were converted to human gene symbols, whatever the organism studied; row order is not kept.

Column: v1.xml-Table_1-GENE_ID
Genes (24): AHNAK2 AKAP9 AOX1 CEACAM6 CGNL1 CNTNAP2 CXCL8 DAB1 DOCK2 GRIN2A GSTA3 HACD4 IGFBP1 KCNMA1 KCNQ5 KRIT1 MGLL MORC1 PFKP PIGG PITRM1 PLA2G4A SLC35B4 TRPC4

Column: v1.xml-Table_2-Gene_ID
Genes (47): ADH1A ADH1B ADH1C ADH4 ADH5 ADH7 ALDH2 ANKK1 CAST CDH13 CEP83 CHRM2 CHRNA5 CNR1 DKK2 DRD2 EGF ERAP1 ERC2 ESR1 GABRA1 GABRA2 GABRG1 GABRG3 GABRR1 GABRR2 GAD1 GATA4 GRIK1 NCAM1 NFKB1 NPY OPRD1 OPRK1 OPRL1 OPRM1 PDYN PECR PENK POLR1G POMC PPP2R2B SDHAF3 SNCA TACR3 TTC12 ZNF699

Column: v1.xml-Table_3-GENE_ID
Genes (30): ADH1C ADH5 ANKK1 CAST CDH13 CEP83 CHRM2 DKK2 DRD2 EGF ERAP1 ERC2 ESR1 GABRA2 GABRG1 GABRG3 GABRR1 GATA4 GRIK1 NCAM1 NFKB1 OPRD1 OPRK1 OPRM1 PCDHA4 PECR POMC PPP2R2B TTC12 ZNF699
